Paper: PMC7048915
Gene lists read by software from the paper's tables and supplementary files (Rummagene). Names were converted to human gene symbols, whatever the organism studied; row order is not kept.

Column: 3167875.f1.docx-0-Genes
Caption: There is one supplementary material file along with our manuscript. There are two tables in this supplementary file. Supplementary Table 1 (or Table S1) provides the details of the candidate genes we selected in the current study, including the pathways of SNPs and the minor/major allele of the SNPs, along with the minor allele frequency. In addition, this table also included the references which had previously reported the association between the SNPs and salt sensitivity blood pressure. In the method section of manuscript, we described the detail of Table S1 in the part of “SNP selection”. Supplementary Table 2 (or Table S2) provides the results of the association of each SNPs and salt sensitivity. In the second part of result section, we briefly described that “Among the 42 SNPs, rs3754777 in STK39,…, and rs16983422 in VSNL1 were nominally associated with salt sensitivity (see supplementary Table S2)”. In Table S2, we proposed our results in detail. The association analysis between each SNPs and SS was conducted by comparing the proportion of different genotypes in salt sensitivity or salt-resistant group, and the association analysis was done when assuming different genetic models. Chi-square test and logistic regression were both used to do association analysis  Click here for additional data file
Genes (27): ABCB1, ADRB2, AGT, AGTR1, APLNR, ATP2B1, CLCNKA, CYBA, CYP11B2, DDAH1, ESR1, FGF5, GNB3, GRK4, IRAK1BP1, KLK1, LRATD1, NEDD4L, NOS3, PRKG1, SGK1, SLC24A3, SLC8A1, STK39, TRPM8, VSNL1, WNK1
